Paper: PMC8920764
Gene lists read by software from the paper's tables and supplementary files (Rummagene). Names were converted to human gene symbols, whatever the organism studied; row order is not kept.

Column: v1.xml-Table_1-GENE
Genes (6): TLR2, TLR3, TLR4, TLR5, TLR7, TLR9
